Source: Rummagene, which extracts columns of genes from supplementary tables. Genes are given as human symbols even where the study used another organism, and not in the table's order.

Genes (7): DNMT1, HARS2, TPRN, SMPX, CEACAM16, MASP1, GPSM2
Column: gb-2012-13-5-245.nxml--Novel_discoveries
Caption: experiments for both non-syndromic and syndromic HL were undertaken and are listed in Table **1**  The contribution of targeted capture and next-generation sequencing to hearing researchTPRNGPSM2HSD17B4/DBPMASP1Three novel mutations in known deafness genesCEACAM16HARS2SMPXDNMT1Four novel mutations in known deafness genesMutation in known deafness gene

Paper: PMC3446284
